Paper: PMC11996112
Source: Rummagene, which extracts columns of genes from supplementary tables. Genes are given as human symbols even where the study used another organism, and not in the table's order.

Column: APJCP-25-3831.nxml-Table_3-Gene_symbol
Genes (31): ABCB1, AKR1C1, AR, BAX, BCL2, CASP8, CCND1, CDK1, CDK4, CTNNB1, EGF, ESR1, ESR2, HIF1A, IGF1, IGFBP3, MAPK1, MAPK14, MAPK8, NFE2L2, NFKB1, NOS2, PARP1, PIK3CG, PRL, PTGS2, SHBG, SIRT1, SP1, STAR, TP53
